Paper: PMC9292130
Gene lists read by software from the paper's tables and supplementary files (Rummagene). Names were converted to human gene symbols, whatever the organism studied; row order is not kept.

Column: fonc-12-915171.nxml--Targeted_antigen
Caption: years, with the breakthrough of CAR-T cells in the treatment of hematological tumors (13, **2**)  Clinical trials of CAR-T cells in urologic neoplasmsAXL/ROR2VEGFR2c -METPSCAPSMAEpCAMNKG2DLROR2HER2
Genes (6): FOLH1, PSCA, CA9, EGFR, CD276, MUC1
